Paper: PMC9507923
Source: Rummagene, which extracts columns of genes from supplementary tables. Genes are given as human symbols even where the study used another organism, and not in the table's order.

Column: DataSheet2.xlsx-Sheet_1-Gene_Name
Caption: Click here for additional data file
Genes (178): ADA, ADIPOQ, ADRB1, ADRB2, AGER, AGL, AGT, AGTR1, AIFM1, AKT1, AKT2, ALB, ALDH2, ALOX5, ANGPT2, ANK1, ANK2, ANKRD1, ANXA1, ANXA5, APEX1, ARRB2, ATF3, ATP1A1, ATP2A1, ATP2A2, ATP5F1D, BAD, BAX, BCL2, BCL2L1, BECN1, BID, BLK, BNIP3, BTG2, C3, C5, CASP1, CASP12, CASP3, CASP7, CASP8, CASP9, CASR, CAST, CAT, CCL2, CCR5, CFLAR, CNR1, CNR2, CRP, CXCL1, CXCL2, CXCL6, CYBB, DIABLO, ECE1, EDN1, EDNRA, EDNRB, ELANE, EPHX2, ESR1, FADD, FAS, GAPDH, GJA1, GLRX, GRK2, GSK3B, GSR, H2AX, HIF1A, HMGB1, HMOX1, HRH3, HSPA5, ICAM1, IL10, IL17A, IL18, IL1A, IL1B, IL6, IRAK1, JAK2, KCNJ8, KLRK1, KNG1, LEP, LEPR, LUM, MAP1LC3A, MAPK1, MAPK3, MAPK8, MB, MDM2, MET, MFN2, MKI67, MMP1, MMP2, MYD88, NDUFS1, NFKBIA, NOS2, NOS3, NPPB, NPPC, NPR3, NPY1R, NUCLEOLIN, OLR1, OPRD1, OXT, PAWR, PDIA3, PECAM1, PLCD1, PLD2, PLN, PPARA, PPARD, PRKCB, PRKCD, PRKG1, PROCR, PTEN, PTGER3, PTGS2, RAP1A, RELA, RHOA, S100B, SELP, SERPINE1, SFRP2, SH2B3, SHH, SIRT1, SLC25A4, SLC2A1, SLC2A4, SLC8A1, SLC9A1, SMAD3, SMAD4, SOD1, SORD, STAT1, STAT3, SUV39H1, TEK, TFRC, TGFB1, THBS1, TIMP4, TLR2, TLR4, TNC, TNF, TP53, TXN, TXN2, UCN, UCP2, UCP3, UTS2, UTS2R, VCAM1, VCAN, VDAC1, VEGFA, XDH, XIAP

Column: DataSheet1.xlsx-Sheet_1-Gene_Name
Caption: Click here for additional data file
Genes (477): ABCB1, ABCB11, ABCC1, ABCC2, ABCC3, ABCC4, ABCG2, ABL1, ACHE, ADORA1, ADORA2A, ADORA2B, ADORA3, ADRA1D, ADRA2A, ADRA2B, ADRA2C, ADRB1, ADRB2, ADRB3, AGTR2, AHR, AKR1B1, AKR1B10, AKT1, ALDH1A1, ALDH2, ALK, ALOX12, ALOX15, ALOX15B, ALOX5, ALPG, ALPI, ALPL, AMY1A, ANTXR2, APAF1, APEX1, APOBEC3G, APP, AQP9, AR, ARSA, ATAD5, ATM, ATXN2, AURKB, AVPR1A, AVPR1B, AVPR2, AXL, BACE1, BAZ2B, BCHE, BCL2, BCL2L1, BDKRB2, BLM, BRAF, BRCA1, CA1, CA12, CA14, CA2, CA3, CA4, CA5A, CA5B, CA6, CA7, CA9, CACNA1C, CALCR, CALM1, CALM2, CALM3, CAMK1D, CAMK1G, CAMK2A, CAMK2B, CAMK2D, CAMK2G, CAMK4, CAMKK2, CASP1, CASP7, CAT, CBR1, CBR3, CBX1, CCKAR, CCNB1, CCNB2, CCR2, CCR4, CCR5, CD38, CDC25A, CDC25B, CDK1, CDK16, CDK2, CDK4, CDK5, CDK6, CDKL1, CES1, CES2, CFTR, CGA, CHEK1, CHEK2, CHRM1, CHRM2, CHRM3, CHRM4, CHRM5, CISD1, CLCN3, CLK1, CLK2, CLK3, CNR1, CNR2, CSK, CSNK1G1, CSNK1G2, CSNK1G3, CSNK2A1, CSNK2A2, CTDSP1, CTNNB1, CTRB1, CTRC, CTSG, CXCL8, CXCR1, CXCR2, CYBB, CYP19A1, CYP1A1, CYP1A2, CYP1B1, CYP2A6, CYP2B6, CYP2C19, CYP2C8, CYP2C9, CYP2D6, CYP2E1, CYP2J2, CYP3A4, CYSLTR1, DAPK1, DAPK3, DMPK, DNM1, DPP4, DRD1, DRD2, DRD3, DRD4, DYRK1A, EDNRA, EGFR, EHMT2, ELANE, ELAVL1, ELAVL3, EPHX2, ERBB2, ESR1, ESR2, ESRRA, ESRRB, EZH2, F2, FABP2, FABP3, FABP4, FABP5, FASN, FECH, FEN1, FGF22, FGFR1, FGFR2, FGR, FKBP1A, FLT1, FLT3, FYN, GAA, GALK1, GBA1, GLA, GLO1, GLP1R, GLS, GMNN, GNAS, GPR35, GSK3B, GSR, GUSB, HBB, HDAC1, HDAC2, HDAC6, HDAC8, HIF1A, HIF1AN, HMBS, HMGCR, HNF4A, HPGD, HRH1, HRH2, HRH3, HSD11B1, HSD17B1, HSD17B10, HSD17B2, HSF1, HSP90AA1, HSP90AB1, HSPA5, HSPB1, HTR1A, HTR2A, HTR2B, HTR2C, HTR3A, HTR6, HTT, IDH1, IDO1, IGF1R, IL2, INSR, JAK1, JAK2, KAT2A, KCNH2, KCNK2, KCNK9, KCNMA1, KDM4A, KDM4E, KDR, KIT, KMT2A, L3MBTL1, LCK, LMNA, LPCAT1, LPCAT2, LY96, LYN, MAOA, MAOB, MAP2K1, MAP2K2, MAP2K6, MAP3K5, MAP4K5, MAPK1, MAPK11, MAPK12, MAPK13, MAPK14, MAPK3, MAPK6, MAPK8, MAPK9, MAPKAPK2, MAPKAPK5, MAPT, MBNL1, MC3R, MC4R, MC5R, MET, MGAM, MGLL, MMP1, MMP12, MMP13, MMP2, MMP3, MMP9, MPG, MPHOSPH8, MPO, MTOR, MYOC, NEK2, NEK6, NEU2, NFE2L2, NFKB1, NLRP3, NOX4, NPC1, NPSR1, NPY1R, NPY2R, NR0B1, NR1H2, NR1H3, NR1H4, NR3C1, NUAK1, OPRD1, OPRK1, OPRM1, OXSR1, P2RY12, PAICS, PAK4, PAK5, PAK6, PARP1, PBK, PBRM1, PDE5A, PDGFRB, PDK1, PDPK1, PGR, PIK3CA, PIK3CG, PIK3R1, PIM1, PIM2, PIM3, PIN1, PKM, PKN1, PLA2G1B, PLAU, PLG, PLK1, PLK4, PMP22, POLB, POLH, POLI, POLK, POLL, PON1, PPARA, PPARD, PPARG, PPP3CA, PREP, PRKAA2, PRKACA, PRKCA, PSEN1, PTAFR, PTGS1, PTGS2, PTH1R, PTK2, PTPN1, PTPN11, PTPN2, PTPN6, PTPRC, PTPRS, PYGL, QPCT, RAB9A, RACGAP1, RAN, RAPGEF3, RCVRN, RECQL, RET, RGS4, RIOK2, ROCK2, RORC, RPS6KA1, RPS6KA3, RPS6KA5, RPS6KB1, RXFP1, RXFP2, RXRA, SCN5A, SGK1, SIGMAR1, SLC16A3, SLC22A1, SLC23A1, SLC28A3, SLC2A1, SLC2A2, SLC37A4, SLC5A1, SLC5A2, SLC5A7, SLC6A2, SLC6A3, SLC6A4, SLCO1A2, SLCO1B1, SLCO1B3, SLCO2B1, SLK, SMAD3, SMN1, SMPD1, SNCA, SOD1, SORD, SP1, SRC, STAT1, STAT3, STAT6, STK10, STK16, STK17A, STK25, STK26, STK38, STK4, SYK, TACR1, TACR2, TARDBP, TBXAS1, TDP1, TEK, TERT, TFE3, THPO, THRB, TK1, TLR2, TNF, TNFRSF10B, TNIK, TNKS, TNKS2, TOP1, TOP2A, TOP2B, TP53, TSHR, TTR, TYR, UBE2N, UGT1A1, UGT1A10, UGT1A3, UGT1A4, UGT1A6, UGT1A8, UGT1A9, UGT2B15, USP1, USP2, VDR, VIPR1, VRK1, VRK2, VRK3, WRN, XBP1, XDH, XIAP, YES1
